Paper: PMC11976973
Gene lists read by software from the paper's tables and supplementary files (Rummagene). Names were converted to human gene symbols, whatever the organism studied; row order is not kept.

Column: 41598_2025_Article_96050.nxml-Table_1-Gene_name
Genes (24): CCNA2, CCL20, CCNB1, RARRES1, HSD11B2, CXCL6, PDK4, CD24, LFNG, COL2A1, SMOC2, NNAT, CXCL8, PNPLA3, CXCL2, CAPN6, MMP13, OXT, MMP1, SYT12, CXCL1, GALNT5, MKI67, MMP12
